Gene lists read by software from the paper's tables and supplementary files (Rummagene). Names were converted to human gene symbols, whatever the organism studied; row order is not kept.

Genes (276): AKNA, GXYLT2, SAMD9, ANO5, KRIT1, ATP9B, RYR1, C2orf76, IRAG1, MAGEA4, SESN1, SNX32, DYNC2H1, TMEM115, CRAMP1, RIMS1, GPLD1, RBSN, RILP, MAB21L4, TDRD1, IL17RB, EPS8L3, PARVB, NARS1, NLRP8, PCDHA9, PCDHA3, RNF187, DNAH17, TMC3, TMEM161B, BLMH, GNB5, CELSR3, HSD17B4, PREX1, TMTC4, BIRC6, AGRN, UFSP2, FASTKD2, FBXO47, SLC39A9, TBC1D20, DEGS2, EPS8, GNB3, MYADM, NSD1, BCKDHA, ZSWIM9, BMS1, AK7, MAGEA10, WDR11, ODAD2, RYR2, PDPR, PAFAH1B1, CT83, STXBP5L, LRRC3C, DOCK6, SMPD2, PLXND1, TLE5, TNIP2, TTC5, SLC2A14, CCDC127, OR8B4, KRT5, HTR2A, AK9, OR8B8, PABPC1, STAB1, TRIM74, TNIP3, OR10G2, GPR78, APOL2, SLAIN1, MAGEA11, ZAP70, MAGEC2, ARID4B, ZFYVE27, TRIM37, PCDHA5, POLR3D, SHLD2, GJA4, CACNA2D4, TBXAS1, KLHDC9, LDOC1, SPATA2, PLCB4, HERC5, TSR1, PDE6B, RYR3, GTF2H5, DNA2, DMTF1, NFKB1, TLE4, ETF1, MAGEA12, OR2G3, PDE2A, RABL3, CPS1, AGBL3, PBXIP1, CGNL1, MAGEA2B, MMD, ABCD1, MRTFA, HTR2B, PABPC4, TRIM73, ANAPC16, MSH6, MAGEB18, MAGEB17, STAT1, GAK, DHX57, MAGEA9B, TRIM50, UBA7, KCNH4, PCDHA11, B3GALT6, MFHAS1, CHD4, TECTA, FAM186A, CACNA2D3, PSME4, NCOR1, LETM1, NANP, CACFD1, BAZ2A, KCNH8, PAICS, PCDHA13, CDHR1, ILF2, GJD3, MAGEC3, PCDHA4, NIPBL, SLAIN2, DST, TEX15, SART1, COL4A3, MROH1, SMG5, PEX26, DDX28, PTK2, DAAM2, ARL5A, MNT, PCDHA10, ZNHIT2, SIPA1L2, ALG6, FASTKD3, SNX5, CEBPZ, DOCK7, PSME3, BTRC, HMGB4, CKAP4, METTL15, PCDHA1, MCHR2, NUP93, TLR7, BICD2, LMF2, MMP10, HTT, CCHCR1, UFL1, PLEKHG4B, CMTM8, POFUT4, PSME1, PCDHA8, RFC2, MAGEA9, OR10G3, MRPL28, CCT8L2, MIA3, MAGEA3, ACAA2, USP35, FAT4, RANBP1, EVI5, DEPDC7, IL32, IRAK1, KIAA1191, FADS1, P2RY10, WDFY3, EPS8L2, TAS2R4, HAUS7, ITPRID1, PABPC3, NSMCE3, PCDHA7, GALNT17, ABCG1, TMEM156, MAGEA8, CCDC148, CEP20, KIAA1217, PCDHA6, ARHGAP35, PCDHA12, EMID1, SCOC, STK17A, FNIP2, MMP3, MAGEF1, MAGEA2, PIGO, LPAR5, SMIM11, RB1CC1, ARHGAP42, ASAP3, SLC26A6, MYL6, DSTYK, MRTFB, GPM6B, IRF5, TRIP12, SACS, SULT1E1, TM6SF1, DNAAF9, CCDC170, SH2D7, AIP, QRICH1, CHRNG, TLE2, FHIP1A, ARMC9, CCDC107, HEATR6, CCDC14, TRAPPC5, CXorf58, NF1, ZNF224, ALKAL2, MIGA2
Column: 432_2025_6330_MOESM2_ESM.xlsx-Case1-GENEID

Genes (282): BLMH, TNIP3, APOL2, ZNF224, RIMS1, MAGEA4, DMTF1, IL32, MAGEA2, GPLD1, ZNHIT2, OR8B4, PBXIP1, PSME1, RFC2, PSME3, RABL3, SHLD2, CMTM8, PCDHA9, SART1, MRPL28, GPR78, ARMC9, PLCB4, TMTC4, MAB21L4, FBXO47, EPS8, STAB1, ZAP70, SPATA2, TMEM156, EVI5, RILP, TRAPPC5, IRAK1, KRIT1, SNX5, CCDC170, METTL15, CDHR1, AGRN, TECTA, POLR3D, PLEKHG4B, CGNL1, ETF1, SAMD9, CEP20, KIAA1217, SMPD2, FCGBP, PDE6B, CACNA2D4, ARL5A, PCDHA5, CCT8L2, SNX32, TBC1D20, IRF5, LDOC1, SESN1, GALNT17, DEGS2, COL4A3, ATP9B, MNT, ASAP3, KLHDC9, DSTYK, MIGA2, MAGEA3, PCDHA11, SLC2A14, CRAMP1, MAGEA10, NF1, KCNH4, HMGB4, DOCK6, KRT5, EPS8L3, PAICS, FAM186A, GNB5, CKAP4, GNB3, PCDHA8, TDRD1, UBA7, CACNA2D3, CEBPZ, DOCK7, NIPBL, MAGEA2B, MYADM, GAK, ANO5, FNIP2, MFHAS1, AK9, MAGEC3, STK17A, CHRNG, SMG5, TMC3, TBXAS1, MYL6, BTRC, MROH7, TTC5, RANBP1, FADS1, BMS1, TRIP12, EMID1, TRIM73, DDX28, SLAIN2, TM6SF1, CCDC127, PABPC4, TEX15, RYR2, ILF2, NSD1, PABPC1, PCDHA10, CCDC148, ARHGAP35, IL17RB, SLC26A6, SULT1E1, PCDHA7, HTR2A, CCDC14, FASTKD2, POLR2A, ARHGAP42, BICD2, PEX26, MAGEA12, NCOR1, MMD, PTK2, AIP, TAS2R4, CACFD1, ABCD1, FAT4, OR10G2, CXorf58, ZFYVE27, PCDHA13, PSME4, OR2G3, PAFAH1B1, MROH1, GTF2H5, MIA3, PCDHA6, GJA4, ALG6, DNAH17, ADGRD2, NARS1, MAGEB17, BAZ2A, PLXND1, SCOC, TLE2, FASTKD3, MRTFA, MSH6, FHIP1A, MCHR2, DEPDC7, DNAAF9, TLE5, MMP3, MAGEB18, SMIM11, DHX57, CPS1, TSR1, IRAG1, GJD3, CCHCR1, ZSWIM9, NLRP8, PDPR, MAGEC2, MMP10, NSMCE3, HEATR6, AGBL3, SLAIN1, NANP, KCNH8, HAUS7, ITPRID1, SACS, ANAPC16, HSD17B4, TMEM161B, TNIP2, PARVB, TLR7, PABPC3, QRICH1, GPM6B, RYR3, PCDHA1, ACAA2, ODAD2, BIRC6, PREX1, NFKB1, MAGEA9B, MRTFB, CELSR3, CCDC107, TMEM115, ARID4B, KIAA1191, PCDHA3, USP35, LETM1, RNF187, HERC5, HTT, MAGEA8, POFUT4, SERPINA2, RB1CC1, WDR11, TLE4, RYR1, DNA2, UFSP2, C2orf76, ALKAL2, DAAM2, UFL1, RBSN, CHD4, HTR2B, MAGEA11, OR8B8, ABCG1, SIPA1L2, NUP93, ECPAS, OR10G3, TRIM37, SLC39A9, MAGEF1, GXYLT2, LPAR5, TRIM74, TRIM50, STAT1, DST, EPS8L2, AK7, B3GALT6, SH2D7, AKNA, P2RY10, PDE2A, PIGO, PCDHA12, MAGEA9, LRRC3C, BCKDHA, STXBP5L, LMF2, CT83, DYNC2H1, WDFY3, PCDHA4
Column: 432_2025_6330_MOESM2_ESM.xlsx-Case1-gene

Genes (75): SMG1, MAGEB16, CAND1, TIAM2, RDH8, ASPM, MYCBP2, GALC, NISCH, CNGA3, DDB1, FBXO8, CCDC13, LCAT, TSGA10, COP1, EPHB1, WDR47, MAGEA3, STXBP5, NCK1, COASY, MAGED1, CRADD, LRRC75A, MAGEA11, MAGED4B, HEPH, PSMD1, TFR2, CALR3, GABRG1, FGD5, WDR26, MAGEB18, CPNE8, CNTN1, PTS, MAGEA8, FSD2, PTCH1, MAGEA6, MAGED4, MAGED2, SULT1B1, POLDIP3, ATXN1L, MMRN2, FAP, EPHB2, TTN, PXDC1, USH2A, SPATA31E1, ITGAD, MAGEA9B, KPTN, CDON, SOAT1, CAV1, MBD5, AGRN, STARD9, MAGEA4, ABCA13, CNNM1, MLF1, JKAMP, MAGEA9, APAF1, MAGEE1, ALCAM, KCNJ15, ZNF653, INPP1
Column: 432_2025_6330_MOESM2_ESM.xlsx-Case2-GENEID

Genes (78): COP1, CDON, MBD5, MAGEA11, SULT1B1, ALCAM, FAP, ABCA13, PTCH1, NCK1, TFR2, COASY, SPATA31E1, RDH8, NISCH, MAGED4, JKAMP, MAGEA6, MAGEA8, KCNJ15, CCDC13, GALC, USH2A, MAGED2, MAGEB18, MYCBP2, APAF1, LCAT, MAGEA4, CNNM1, CALR3, PXDC1, CAV1, WDR47, STARD9, FGD5, KPTN, CPNE8, ITGAD, STXBP5, HEPH, MAGEB16, EPHB2, POLDIP3, SOAT1, SMG1, MLF1, TIAM2, TTN, FBXO8, CAND1, MAGEA9B, DDB1, MAGED1, CNGA3, PTS, LRRC75A, OOSP4A, MMRN2, MAGEA3, ZNF653, MAGEE1, AGRN, PSMD1, OR51B5, FSD2, CNTN1, INPP1, FCGBP, MAGEA9, CRADD, ATXN1L, GABRG1, ASPM, MAGED4B, WDR26, TSGA10, EPHB1
Column: 432_2025_6330_MOESM2_ESM.xlsx-Case2-gene

Genes (188): MAGED4B, SP110, VWA5B1, LRBA, CACNA1I, MARF1, OR52B4, URB1, ABCC6, CACNA1H, SIN3B, ITPR2, LRP1B, TRPC4AP, HEPHL1, GIN1, SAMD4B, ENGASE, CACNA1G, TECTA, PARVB, TST, SPTBN5, USP24, SLC35E4, ADRB2, SPAG9, UPF2, EXT2, DNAH3, TMEM62, ADGRL3, CCNL2, NKD1, HOOK3, ITGAM, OPN3, MITD1, RAPGEF3, CCDC154, KIF11, NUP37, TTLL8, SLC26A2, SCN9A, ERBB3, GLDC, FOLR2, PAPPA, LCTL, TRPC5OS, NDFIP1, MKI67, CRISP3, SLC41A2, CD82, INTS2, ITGAX, NBEAL1, PHKB, INPP4A, PSME4, KAT2A, MMS22L, SLC4A9, LRRC8B, TMEM270, CLDN24, DUSP2, CSGALNACT1, KIRREL1, FAM178B, ABCG8, PIP5K1A, PIP4K2B, FNIP2, CDH24, PIP4K2A, EHBP1, EPHA2, WDR43, ATR, CFAP157, HPN, AKTIP, MPDU1, BNC1, SAMD4A, KIRREL2, FTSJ3, RNF26, CDK5RAP2, IGF2R, NPY1R, SFMBT1, FCGRT, OR52E6, PRKAA1, WDR33, CHD4, AASDH, CCDC38, ANKMY1, SLC39A12, PHF21B, GPAT4, FHAD1, TRO, ITGA8, GBF1, SCARB2, ITPR3, FOLR1, RADX, UTP20, TDRD5, ZNF655, ADH1B, FOLR3, RELT, B3GAT2, MGAT4D, OR5AC2, EHBP1L1, MBD5, DNAH2, SRL, LAMB1, ITPR1, CDHR3, SIMC1, MFSD12, TBC1D9B, CPM, CHD5, MAGEC2, MAGED4, OR10P1, ETF1, CYBB, PKHD1L1, PPIP5K2, HERC1, GPR52, NAV2, CLCN1, NEIL2, LIX1, TSC2, FERMT1, TCP11, GNL1, MFAP3L, TMEM208, HTT, SCAPER, MED14, TRRAP, CHD3, TEP1, ADH1A, GPRC5B, DGKK, RPAP1, ADCY8, GABRA5, GLT8D2, BCKDHB, CYP2W1, ADGRF3, NDFIP2, CCDC22, PGAP6, MACF1, RUNDC1, ADA2, OR14J1, AMIGO1, FREM2, ZNF521, SLC36A1, MATN2, JAG2, OR10J1, UPK3BL1, GLP2R, PKD1L3, FBXL22
Column: 432_2025_6330_MOESM2_ESM.xlsx-Case3-GENEID

Genes (189): CDHR3, FREM2, LAMB1, CLCN1, TRPC4AP, GPR52, SIN3B, SCARB2, LCTL, UPF2, RELT, OR5AC2, ITGAX, ITPR2, PKHD1L1, SLC36A1, FOLR1, HTT, FOLR2, SLC41A2, CACNA1G, TEP1, AASDH, DUSP2, OR52E6, AKTIP, AMIGO1, SPTBN5, ABCC6, NDFIP2, ADH1A, PHKB, CDH24, SLC4A9, PIP4K2B, MKI67, EHBP1L1, RNF26, ABCG8, MED14, CHD5, FAM178B, NUP37, SIMC1, DNAH3, WDR43, SAMD4A, KIRREL1, B3GAT2, TECTA, MPDU1, ADGRL3, NAV2, BNC1, ADA2, KAT2A, MAGED4B, OR10P1, CLDN24, TMEM62, EPHA2, GABRA5, CFAP157, SP110, OR10J1, PIP5K1A, TCP11, CCDC38, TST, MBD5, BCKDHB, ITGA8, PSME4, PAPPA, KIF11, WDR33, TMEM270, EHBP1, FCGRT, TRPC5OS, GPAT4, GLDC, DGKK, VWA5B1, KIRREL2, RAPGEF3, TRRAP, MMS22L, GNL1, MFSD12, GIN1, TDRD5, IGF2R, CACNA1H, GLP2R, ITPR1, FTSJ3, FERMT1, RADX, ZNF655, LRP1B, CYBB, CSGALNACT1, URB1, HOOK3, SAMD4B, CD82, CHD3, ATR, SLC39A12, MGAT4D, GPRC5B, CRISP3, NKD1, ERVFC1, ADCY8, MARF1, PRKAA1, PHF21B, SCAPER, EXT2, TTLL8, ENGASE, NPY1R, ITPR3, LRBA, TRO, CCDC22, UTP20, OR52B4, ZNF521, INPP4A, CCDC154, LRRC8B, CACNA1I, USP24, ANKMY1, SFMBT1, OPN3, HEPHL1, GLT8D2, NEIL2, GBF1, PIP4K2A, UPK3BL1, FNIP2, MAGEC2, DNAH2, SLC35E4, HERC1, SRL, ERBB3, PARVB, CDK5RAP2, CHD4, ITGAM, ADRB2, JAG2, SPAG9, OR14J1, NBEAL1, MFAP3L, TSC2, NDFIP1, TBC1D9B, PPIP5K2, SLC26A2, LIX1, HPN, SCN9A, INTS2, MATN2, ADH1B, CPM, ETF1, RPAP1, MAGED4, ADGRF3, MACF1, TMEM208, PKD1L3, PGAP6, CCNL2, MITD1, RUNDC1, CYP2W1, FHAD1, FBXL22, FOLR3
Column: 432_2025_6330_MOESM2_ESM.xlsx-Case3-gene

Genes (38): FREM1, COPS4, SYNGAP1, BMAL1, L2HGDH, TBC1D2B, HCN4, RP1, OR51B4, OR1D2, ERGIC2, OR1I1, OR6X1, OR1D5, OR51G1, NSUN6, GDI2, PHTF1, ZNF318, STX3, ZNF565, OR51B2, NEB, OR6N1, IFT74, AFP, PTP4A1, CDC14A, OR6J1, OR7G1, ALB, RCL1, OR51B6, OR1S2, OR6C1, NR2E1, ATG9A, ZNF566
Column: 432_2025_6330_MOESM2_ESM.xlsx-Case4-GENEID; 432_2025_6330_MOESM2_ESM.xlsx-Case4-gene

Genes (617): LAYN, GOLGB1, N4BP1, SEPTIN2, GINS4, ADAMTS10, MTX1, TAP2, EFCC1, BHMT, DHX16, METTL13, ERICH6B, MMEL1, AFAP1L2, TPMT, AKAP11, F13A1, GMPR2, WHAMM, SUSD4, CYB5R5, PLEKHA6, SLC9C1, CTNNA3, CCDC62, PPP1R26, CNBD2, SSX5, CNTN4, ARHGAP8, HTATIP2, DNAAF9, CEP95, YPEL5, KIF5B, PLEKHH2, BMPR2, ALPK2, SYDE1, USP9Y, KRT23, HOXA9, RASGEF1B, TMEM67, TTC7B, ZSWIM6, TTI1, CHD5, RIGI, PABPN1L, RAPGEFL1, HSD17B4, PITPNM2, ATG13, ATAD3A, IL17RC, ITPRID2, PRKCZ, ERICH6, CCDC87, DYNC1H1, GAA, GBP5, CHDH, PDGFRA, BAP1, HCFC1R1, SH3BP5, NAGLU, SDCBP, FAM186B, NOX4, PHF10, FLI1, FZD3, DENND2B, DDX56, MS4A14, ANKRD11, JAG2, SEC14L3, BBOF1, ZNF768, KRT31, ARID4B, STAM, HMCN1, ARCN1, CAMKK1, EPHA8, PAPPA2, SYN3, LYST, PDLIM7, CLCN3, GSDMC, TSBP1, KRT9, EPS15, DNAH10, KRT32, RIC1, PDHA2, HYPK, SMARCA1, CPXM2, OFD1, CSF1R, IL1R1, DDX18, METTL25B, MAD1L1, KRT25, LATS2, C2orf76, KRT10, MYH9, DNM1, POT1, PRAMEF1, MYRFL, IMPG1, TIMELESS, RBM33, SUPT6H, SHC2, PPP5C, OR1L4, TSLIG3A, BBS7, MYRF, DNAH3, ZSWIM4, EZH2, C1GALT1, CAMSAP2, KIF27, WSB1, SGPL1, MYH14, CFAP54, CNNM2, ZDHHC7, PXK, GULP1, EXOC6B, NDUFAF5, ZSCAN29, DNAH9, PJA2, LRRC7, TFE3, PLEKHM1, COBL, PEPD, CA14, OTOGL, ABCA4, MTUS2, DROSHA, IQGAP2, EPHA5, NADK2, CASD1, U2SURP, ARHGAP18, ZMIZ1, THOC2, TEAD4, PRKDC, CPA4, CCDC169, ESYT2, ARHGAP11A, C17orf75, FGFR4, SGSM2, HMGB1, TAF8, CEP63, MTF2, PSD, PAPLN, SLF2, TOP3A, IGSF1, BRWD1, KRT34, NENF, KIAA0319, KRT33B, EVI2B, CEP295, CTNNA1, SAE1, PIEZO2, FRYL, FRMD4A, PDE4DIP, TTLL7, ABCA12, ATP13A5, MYO1A, KRT36, FGD3, MFSD12, SPATC1L, HSPA5, DMXL2, SIPA1L1, MYO1H, RSPH6A, SOS2, ESF1, S100A13, COX6B1, CARMIL3, IPO8, FBXO47, SLC20A1, WDR62, SPAG9, SPEM2, EPHA7, DSP, PRMT5, EPHA10, TUFT1, DIPK1A, GABRR3, CEP131, PIK3R3, UPP1, BRINP3, METTL18, ATP13A3, HID1, MAGEA4, DMD, SEC61A1, RGPD3, AK9, CCDC170, MTUS1, CHCHD3, TGFBRAP1, GTF3C5, TSLIG3C, EIF2S3B, CC2D2B, LZTFL1, JAKMIP3, HERC1, VPS13A, KRT27, ENAM, MGAT5B, KRT39, NLRP10, ADCY4, MED23, VPS50, PDE6C, OR4C11, CDC42BPB, TIAM1, PDE1A, ADGRB3, ACTR1A, ITGAL, SMURF1, AGO1, KDM3A, DVL1, ANKRD36C, CA12, PCDHGA6, CHMP2B, USH1C, RGL1, NCS1, DVL3, SIN3B, NAP1L2, EPB41L3, STAT1, JAKMIP2, TNC, CCDC88A, EPHA4, ZMIZ2, PIGO, SLC47A1, SPACA1, TMC3, ARPC2, SYNE1, FASTK, MCC, ZBBX, RGPD5, DISP1, ANKRD30B, DRC4, LOXHD1, CHD4, ADD2, RGPD6, NEMF, RASSF1, RGPD2, MAOA, MPDZ, HDIP1, WDR33, RMC1, CD46, AMBP, EVC2, COL6A6, RGPD1, KIT, MAP2K2, PSD3, CHD3, FRMPD3, CD109, CAPRIN1, SPTBN2, DNM3, INPP5D, CLDN6, ZNF629, C19orf67, OBSCN, MAP2K6, CACNA1A, SHC3, COMMD1, RBCK1, APBB1, BTBD16, KDM6B, NAA25, OGDHL, MRPS26, ATAD5, PRKAG2, DCTN3, PHIP, BIN2, CCDC102B, FARS2, KRT38, OR8A1, RTEL1, C3, RYR2, CENPE, KRT33A, DHFR2, PDHA1, HOXC5, PENK, RNF111, KIAA1210, STARD3, ANK3, MTFMT, GNAI2, ANKRD36, DSTYK, ATAD2, REEP2, KIAA1328, ZNF469, UPF3A, PMFBP1, OBI1, TMTC3, SNAPC4, DTHD1, KRT37, LRRK2, PRKAG1, TSPAN14, REEP4, TRABD2A, RABGAP1, AICDA, PDZD2, SIRT7, HNRNPDL, SPATA17, MPEG1, SEC61A2, CIMIP2A, ARK2N, TTC12, RAB42, BRIP1, BBS12, PKN2, CTNNAL1, NEDD9, TRAPPC3, ATAD3B, MAMDC2, DUSP26, DHX38, KIF13B, INPP5F, SOHLH2, PCDHGB3, PLEC, TXK, CYYR1, ZNF207, MCM3AP, CNDP1, DCAF5, SP100, TLL1, CTNNA2, SPEG, ZSWIM5, CEP120, CNGA1, PLEKHM2, KTN1, F5, MACF1, FGD2, PRRC2C, KRT20, C6orf120, TTN, NECTIN2, DNHD1, WDR44, TRIOBP, LMBRD1, EIF2S3, USP9X, KRT35, LRIT2, PDE12, ENPP2, ACSL5, KRT75, CENPF, SORCS1, C12orf56, SHC4, RTN4, KRT28, HCRTR1, FHIP1A, CPA2, ACER1, ITGA10, TAS2R50, MDN1, ATRX, TRPM1, CCDC9, RETREG2, AGTPBP1, TMEM132A, SRCIN1, SYNE2, ATR, RNGTT, PRPSAP1, EPHX3, FAM149B1, KRT24, GTF3C2, PRPSAP2, CACNA1G, MYH10, CEP83, CSTF3, VIRMA, TOR1B, PRKCI, AGO2, SNAPC2, FEZ2, CATSPER3, LMNTD2, SPTBN1, ROCK2, AKNA, KRT12, OLAH, SHC1, HIPK2, PCED1A, MOV10L1, LRRC53, TNR, ATG10, AKAP1, FGD1, DST, DNAJC2, DSEL, RYR3, PPP1R17, CYP51A1, TBCEL, ATG3, PCDHB3, INTS11, SERPINE1, TMPRSS13, ZCCHC7, PLIN2, DNAJC5B, SCLT1, AGPS, COL14A1, TRAPPC9, RANBP2, TAF11, GOLGA6L2, OLR1, GALNT17, SFTPD, GARIN6, IFT81, IL36R, KRT40, SH3TC1, GLDC, TMX3, CCDC122, FANCM, XPR1, TNMD, RAB3GAP2, PTPN14, IBTK, ARHGAP12, TRABD2B, TNFRSF25, NTNG1, ACTR5, REG4, TUFM, DAXX, LRRCC1, TYMS, RGPD4, NT5DC4, VPS11, GGPS1, GDPGP1, ADGRV1, NUMA1, SHPRH, YLPM1, BUB1B, TEKT2, RNF17, CMYA5, CEP350, ZNF630, DLG4, USH2A, MED12, CAPN1, FAM227A, PTCD1, PSD4, HSPA13, NLRP5, KIFAP3, PDE4B, GPR4, ZDHHC21, FSTL1, RGPD8, CLMN, SOST, BRF1, STRADB, ERC1, MCF2, CNTLN, MAGEA8, MYO18B, UCKL1, DNM1L, KRT26, NLRC5, CCDC88C, PRPF8, MYLK, PSPN, DOCK2, BRINP2, KRT18, CPA1, ATP13A4, PARS2, JMJD1C, SPEM1, CHAMP1, ITPR1, PDGFRB, TERF2IP, RB1, FAT3, ANO1
Column: 432_2025_6330_MOESM2_ESM.xlsx-Case5-GENEID

Genes (620): CNBD2, CCDC88A, IL1R1, WDR62, YPEL5, ANO1, HSD17B4, CTNNA1, RABGAP1, TTN, HID1, FGFR4, C17orf75, PIK3R3, PRPSAP1, KRT26, ATRX, FBXO47, NLRC5, MDN1, PLIN2, PDHA1, DROSHA, HCFC1R1, CLDN6, GINS4, CSF1R, OR8A1, DSEL, PITPNM2, HIPK2, INPP5F, ARK2N, KRT18, FZD3, CCDC122, ADAMTS10, KRT40, SPAG9, CMYA5, RIC1, SNAPC2, MFSD12, U2SURP, RTEL1, SMARCA1, SPEG, MCM3AP, FARS2, UPF3A, LRRC53, PMFBP1, PDHA2, SLC20A1, PRKAG2, CFAP54, SPATA17, BHMT, CIMIP2A, MTF2, SHC2, AGPS, EPHA5, EVI2B, PRKCI, FRYL, OBSCN, MYO18B, SIRT7, USP9X, ATG10, SGPL1, FHIP1A, KDM3A, ARID4B, SHC4, CD46, CNTN4, PLEKHM2, TOR1B, POT1, HNRNPDL, TSBP1, AK9, KIT, MYRFL, DLG4, KIAA1210, MAGEA4, PARS2, ATG13, ANKRD36, OGDHL, SEC61A1, MYH14, EIF2S3B, CHAMP1, ESYT2, CHD4, HMCN1, DIPK1A, VPS11, SERPINE1, CNTLN, DAXX, SHC1, SPATA1, MYLK, MACF1, CENPE, MS4A14, ZSWIM4, SPATC1L, MTUS1, RYR3, MAD1L1, SAE1, TPMT, SIPA1L1, CHCHD3, SOST, OR4C11, HCRTR1, CTNNA2, PDGFRA, CEP120, SFTPD, HDIP1, TTC7B, ADGRB3, OLAH, IBTK, DNAH10, FGD3, TXK, GBP5, ARCN1, ERICH6B, REEP4, MMEL1, CA12, STRADB, EIF2S3, DNM3, EPS15, DUSP26, TLL1, KRT9, LOXHD1, ZNF629, LRIT2, USP9Y, PHIP, ARHGAP11A, SDCBP, CC2D2B, CAPRIN1, TRAPPC9, DHX16, FEZ2, HYPK, UPP1, CNDP1, PAPLN, PLEKHH2, PSPN, RNGTT, NAP1L2, GOLGA6L2, TIAM1, ARHGAP18, ADD2, CENPF, CTNNAL1, AKAP1, CEP83, CPA2, ATAD3B, KRT10, KIF13B, STAM, SUPT6H, UCKL1, FGD2, TRAPPC3, TAS2R50, FLI1, EPHX3, MYH10, JMJD1C, BTBD16, PSD4, F13A1, SH3BP5, AICDA, NADK2, MYRF, ITPRID2, TEAD4, CAMKK1, GARIN6, EPHA7, AKNA, RGPD3, KRT32, RGPD2, MYO1H, BRINP2, PSD3, DST, CAPN1, SGSM2, FASTK, COL6A6, ZMIZ2, REEP2, WSB1, BBS7, COMMD1, GMPR2, INTS11, MYO1A, MAOA, DENND2B, DTHD1, GOLGB1, DYNC1H1, HSPA13, PCDHGA6, OBI1, ZMIZ1, SPTBN1, C12orf56, PTPN14, SLC47A1, COX6B1, PKN2, JAKMIP2, BRF1, ZNF630, TSPAN14, ACER1, CNGA1, OTOGL, SEC61A2, AMBP, ACTR1A, ATAD5, CCDC62, LRRCC1, CYP51A1, N4BP1, MYH9, RNF17, GULP1, HSPA5, DMD, RASGEF1B, THOC2, ADGRV1, SUSD4, MPDZ, DMXL2, CACNA1A, FRMPD3, KIAA0319, RTN4, RGL1, ENPP2, PEPD, ZBBX, MOV10L1, PDE6C, KTN1, PCED1A, ABCA4, IMPG1, KRT36, LATS2, IGSF1, ZNF768, SH3TC1, ABCA12, CHD5, TUFT1, CEP131, KRT12, SPACA1, S100A13, NEMF, DDX18, KRT33B, KRT38, PDLIM7, PRPF8, CCDC87, XPR1, F5, MED12, TOP3A, SPEM1, EFCC1, METTL18, PHF10, DNHD1, TSLIG3C, CATSPER3, ESF1, TNFRSF25, BMPR2, BRINP3, NT5DC4, TAF8, COBL, ZSCAN29, EZH2, RMC1, NLRP5, WHAMM, TMPRSS13, ERC1, CSTF3, ZNF207, NEDD9, PDGFRB, PDE12, CHDH, TYMS, EPHA10, KRT27, METTL25B, KRT33A, SYN3, PLEC, TTLL7, RGPD4, MIA2, HOXA9, RASSF1, WDR33, KRT35, RAB42, SYNE2, EVC2, KRT24, SEC14L3, DVL3, DNAJC5B, SYDE1, DDX56, GPR4, YLPM1, ARHGAP12, ZDHHC7, ENAM, EXOC6B, TMEM132A, USH2A, KIF5B, PCDHB3, RGPD6, EPHA4, CYB5R5, RNF111, CACNA1G, GDPGP1, ITGA10, BBOF1, VIRMA, TNC, ZSWIM5, STARD3, SPEM2, CPXM2, PABPN1L, CDC42BPB, GTF3C2, SMURF1, KRT31, CPA4, BAP1, SNAPC4, DNAAF9, PXK, CEP295, PDE4B, SHPRH, MRPS26, ATP13A5, RYR2, AGO2, CCDC102B, NTNG1, DSP, KIFAP3, PDZD2, TSLIG3A, TMEM67, RANBP2, FAT3, REG4, RBM33, USH1C, DNAH3, CLMN, TTC12, CEP63, PDE4DIP, IL17RC, MGAT5B, ATG3, BUB1B, ANKRD11, CCDC88C, PRKCZ, C6orf120, TERF2IP, GABRR3, PRMT5, C19orf67, EPB41L3, HOXC5, ERICH6, HERC1, OR1L4, FRMD4A, CCDC170, NENF, MED23, KRT20, LZTFL1, CA14, FAM149B1, CYYR1, GTF3C5, MTX1, BRIP1, DSTYK, ACTR5, SYNE1, TRPM1, ATP13A3, TFE3, PPP1R26, MAMDC2, DVL1, PRAMEF1, SIN3B, CSMD1, NDUFAF5, DNAJC2, NCS1, PPP1R17, WDR44, BRWD1, PIGO, COL14A1, NAA25, KDM6B, HTATIP2, ATAD3A, HECTD4, MTUS2, VPS13A, DOCK2, TMTC3, IFT81, ATR, PCDHGB3, CCDC169, C3, GGPS1, DNM1L, JAKMIP3, APBB1, ALPK2, BBS12, GSDMC, AKAP11, ACSL5, ZDHHC21, ZNF469, DISP1, NOX4, CPA1, TRABD2A, LYST, RETREG2, LRRK2, ATP13A4, CARMIL3, PAPPA2, SCLT1, STAT1, RSPH6A, CHD3, TUFM, FSTL1, GALNT17, ZSWIM6, FANCM, JAG2, TRABD2B, TTI1, RGPD5, AGO1, C2orf76, PRKDC, IL36R, ADCY4, DRC4, DCTN3, ITPR1, METTL13, PRPSAP2, KRT28, RGPD1, CTNNA3, ZCCHC7, IQGAP2, RAPGEFL1, MTFMT, KRT34, TRIOBP, TMC3, ARHGAP8, CD109, MAGEA8, SLC9C1, PRKAG1, MPEG1, PIEZO2, DCAF5, SRCIN1, RGPD8, ITGAL, DHFR2, PTCD1, DHX38, TAF11, KRT39, PENK, SOS2, DNM1, CASD1, IPO8, BIN2, ARPC2, NECTIN2, FGD1, SPTBN2, KRT25, KRT37, PRRC2C, LAYN, INPP5D, MAP2K2, HMGB1, CEP95, PLEKHM1, TBCEL, TNMD, PDE1A, TGFBRAP1, CLCN3, RB1, ROCK2, MCF2, FAM186B, LMBRD1, TEKT2, CEP350, EPHA8, OLR1, TNR, RIGI, PPP5C, VPS50, AFAP1L2, CAMSAP2, MAP2K6, SSX5, SLF2, GNAI2, ANKRD30B, KIF27, LMNTD2, PJA2, SOHLH2, CCDC9, ANK3, CNNM2, TAP2, SORCS1, ATAD2, PLEKHA6, OFD1, RBCK1, KRT23, DNAH9, RAB3GAP2, KIAA1328, KRT75, AGTPBP1, NAGLU, FAM227A, CHMP2B, ANKRD36C, PSD, C1GALT1, NUMA1, MCC, SP100, LRRC7, SHC3, TMX3, GLDC, NLRP10, GAA, TIMELESS
Column: 432_2025_6330_MOESM2_ESM.xlsx-Case5-gene

Genes (89): KIF1A, TMEM147, CASP8, OR51M1, EVI2A, MROH9, RASGRF1, FANCI, ADCY10, FOCAD, LILRB5, VIRMA, NF1, TBPL1, P2RX2, FUOM, NPRL3, KIF1B, NEO1, OR6M1, RTN1, PLD1, OR7D2, MCF2L, ITGA3, UBA7, FGD3, PPFIA4, RPL31, OR6J1, WDR26, MAN2B1, CPB1, DOCK7, RRP1B, EIF3E, SAMD11, PRKDC, TLR3, SLC4A7, GRM4, NLGN4Y, GLYAT, ADH1A, RNF145, AMPH, TRPV3, ZBTB39, UNC45A, SAC3D1, ARMC5, LRFN5, CASP6, DAGLA, ATXN10, FKBP15, ADH7, PNLDC1, ATAD5, STXBP3, SNAP29, CDKN2C, TMUB2, SEMA6A, CFAP46, CNTD1, MACF1, CSNK1G2, TSPAN18, MMRN1, ZFHX3, KDM5B, CARMIL2, NAT10, ADH1B, SPEG, GLB1L2, DCTD, UNC5B, SRD5A3, EPHX1, ABCC3, CDKN2D, PGAP1, OFD1, SMAD6, PTPRZ1, OOSP2, DNAH11
Column: 432_2025_6330_MOESM2_ESM.xlsx-Case6-GENEID

Genes (91): NEO1, DAGLA, GLB1L2, SMAD6, KDM5B, EVI2A, CASP8, CFAP46, CSNK1G2, AMPH, ATAD5, RASGRF1, CDKN2D, SRD5A3, EIF3E, UBA7, MROH9, GRM4, RTN1, KIF1B, OFD1, NF1, P2RX2, TMEM147, OR7D2, TSPAN18, MMRN1, NLGN4Y, CARMIL2, ABCC3, ZFHX3, ITGA3, PPFIA4, ZBTB39, PTPRZ1, TLR3, ADCY10, PRKDC, SHANK3, ADH1A, VIRMA, OOSP2, PGAP1, CPB1, NPRL3, UNC5B, RPL31, MROH5, MCF2L, FKBP15, SLC4A7, ATXN10, FOCAD, NAT10, RNF145, SAMD11, OR6J1, OR51M1, PLD1, ADH7, TRPV3, GLYAT, DNAH11, CDKN2C, WDR26, CNTD1, MACF1, CASP6, RRP1B, EPHX1, TMUB2, STXBP3, SAC3D1, LRFN5, DCTD, SEMA6A, FANCI, OR6M1, MAN2B1, ARMC5, SNAP29, PNLDC1, SPEG, UNC45A, DOCK7, TBPL1, ADH1B, KIF1A, LILRB5, FGD3, FUOM
Column: 432_2025_6330_MOESM2_ESM.xlsx-Case6-gene

Paper: PMC12579651
